Source: Rummagene, which extracts columns of genes from supplementary tables. Genes are given as human symbols even where the study used another organism, and not in the table's order.

Genes (19): GABRB2 GABRB3 GABRG1 GABRD GABRR2 GABRQ GABRG2 GABRA3 GABRG3 GABRA6 GABRA2 GABRA4 GABRR1 GABRR3 GABRE GABRP GABRA1 GABRA5 GABRB1
Column: elife-86085-fig2-figsupp1-data1.xlsx-Figure_2-figure_supplement_1B-Unnamed_0

Paper: PMC10789488
